Paper: PMC3445532
Source: Rummagene, which extracts columns of genes from supplementary tables. Genes are given as human symbols even where the study used another organism, and not in the table's order.

Column: pone.0045494.s001.pdf-2-RSP5
Caption: mRNA levels of 221 genes, whereas that of 613 genes was diminished (see supplementary **Tables S1**)  Genes up regulated in quercetin treated cells. (PDF)  Click here for additional data file
Genes (8): ALG10, AQP9, ECPAS, NLRP2, RCC1, SEC24B, TPK1, UBR1

Column: pone.0045494.s002.pdf-3-HMLALPHA1
Caption: 221 genes, whereas that of 613 genes was diminished (see supplementary Tables S1 and **S2**)  Genes down regulated in quercetin treated cells. (PDF)  Click here for additional data file
Genes (20): ADA2, CD1A, CNOT2, CWC15, DR1, DTD1, GTF2H5, LSM4, LSM5, LSM6, MED21, NHP2, NRG1, POLR2I, POLR3K, RRP1, RRP8, SNRPD1, SUPT4H1, TAF10
